Paper: PMC9498630
Source: Rummagene, which extracts columns of genes from supplementary tables. Genes are given as human symbols even where the study used another organism, and not in the table's order.

Column: genes-13-01653.nxml--Gene_and_Its_Chromosomal_Localization
Genes (5): ADORA2A ADRA1A ADRB1 COMT HTR1A
